Paper: PMC9581561
Gene lists read by software from the paper's tables and supplementary files (Rummagene). Names were converted to human gene symbols, whatever the organism studied; row order is not kept.

Column: zns7707.pdf-3-Unnamed_1
Genes (15): KCNJ1, KCNJ10, KCNJ11, KCNJ12, KCNJ13, KCNJ14, KCNJ15, KCNJ16, KCNJ2, KCNJ3, KCNJ4, KCNJ5, KCNJ6, KCNJ8, KCNJ9
